Gene lists read by software from the paper's tables and supplementary files (Rummagene). Names were converted to human gene symbols, whatever the organism studied; row order is not kept.

Genes (614): INPP1, RASD1, CDC27, MIER1, SMARCA5, FERMT1, TMCC3, ALOXE3, SERPINB8, S1PR3, SMOX, GSTO1, KAT2B, ZNF267, COL17A1, SLC2A6, OCLN, EPHA2, F3, ASPRV1, SH3BP2, TNFSF18, DDX52, PDP1, SMIM5, RAB24, MICALL1, HOMER1, EIF3M, NRIP1, PSMA3, NFKBID, RAP2C, SFN, C3orf38, IL32, TMEM50A, MMP9, RGS3, BBC3, GJB3, NOCT, MISP, SLC6A9, STEAP1, MSMO1, USF1, TM2D2, DEDD, FNDC3B, SDSL, SERPINB1, CARD11, CSTB, GSDMD, DUSP5, MAP4K4, AIFM2, BAZ1A, ASAP2, IL36RN, LPAR1, ST14, RAET1L, SLC39A8, RIN2, CALCOCO2, FKBP5, PRNP, ITPK1, ZC3H12C, CCND1, SLCO4A1, ATF4, NCF2, MAP2, ID4, CCL2, OSMR, PCK2, GBP6, CLTB, OSGIN1, LIPA, DDC, IFNGR2, SERPINB4, ARRDC2, ITGA5, CPNE8, ADAMTSL4, ARMCX1, BCAT1, NR4A2, ULBP2, CD83, H3-3B, VSIR, TPM4, GRAMD2B, PTGES, FGF2, HSPA5, IFNB1, SPRR1B, TOP1, S100A2, OSTM1, BRCA2, STK38L, TMSB10, SPRR1A, TRIM26, COL16A1, VSNL1, NWD2, PLK3, KLK7, TNS4, BTG3, LIMA1, PVR, B3GNT8, MALL, SOCS3, GDF15, TSPAN9, CRELD2, ARHGAP17, RUSC1, DSG3, SH2B3, KDM7A, KLF7, FRRS1, PLVAP, KLK8, SP6, RIPK2, RGS2, ADAM17, SERPINB5, BMAL2, RBBP8, NBN, SEMA3A, GPR68, SLC7A5, ST3GAL1, PCBP1, CEACAM19, TUBA1C, RHBDD1, BIRC2, EMP1, DNAJC1, RNF19A, TARS1, UBC, PLEKHN1, PHLDB2, SPDEF, PARP15, GLIPR1, IL19, KCNQ5, PSTPIP2, RELT, LINS1, USP42, FLNC, MINDY2, SPRR2A, PPARG, DCK, ST8SIA4, DESI1, GANC, SLC38A5, FYTTD1, S100A16, CHEK2, NT5C2, UBA6, PLXNA2, PPP2R2A, NXT2, BACH1, LAMA3, TBK1, SRC, TMEM40, PLS3, KRT6C, ABCC3, PLEKHG5, FXYD5, CDK17, IER2, FUS, DEFB4A, INO80D, ACOT7, TMEM54, SPRR2F, SPRR2E, MSN, ZUP1, CDKN1A, FXYD6, PPIB, MPHOSPH6, LIPG, SPRR2D, THBS1, RANGAP1, TFAP2A, RGS1, FRMD4B, CDC42EP1, CRNN, ENTPD6, FGR, PRSS27, PTPN12, ARRDC3, FSTL3, HSPB8, NR4A1, GDAP1, XIAP, FST, SETD5, GTF2B, C6orf141, KRT6A, TAOK3, SNX10, CCNA1, IL6, KCNS1, TNFRSF12A, PI4K2B, UNC13D, ACSL4, STMN3, GATA4, NUDCD1, KRT6B, KRT17, IER3, EPGN, TXNL4B, SDR16C5, MCFD2, TICAM1, ITPR2, RNF13, G0S2, TNFAIP8, PPP1R15A, UBXN2A, HSPA6, PAOX, DNAJA1, ACOT11, ITGA3, UBE2F, KBTBD2, B3GNT2, CLCA4, PGLYRP3, VEGFC, YEATS2, ASS1, RRAS2, MPZL2, AMOTL2, GTF2E2, CLCF1, DCUN1D3, CTPS1, F2RL3, AZI2, RHOG, JADE2, FAM120AOS, MEP1B, TTLL11, IL20RB, SBSN, EGR2, MAP3K13, RIPK3, RAB8B, TUBB6, CXorf38, ERRFI1, ITGB8, ACTBL2, DKK1, CYB5R2, DCLRE1C, OTOP2, ZNF750, SPART, CCDC68, MB21D2, SEMA7A, VAMP5, RNF24, ARHGAP30, SH2D1B, FEM1C, PLEKHO2, SLC18B1, PNLIPRP3, TANK, WASL, PRICKLE1, POU2F3, TNF, HMGA1, MYL12A, WDR72, CORO1A, A2ML1, TULP2, PLAU, STRN3, PTPRE, APOBEC3B, CLDN1, CYB5B, PSMF1, PLEKHG2, TSC22D2, PDE4D, HPSE, SERPINB2, RTKN2, GALNT3, GJB2, LRRC3, CD177, NIPAL1, SEMA3B, CCL4, PABIR3, AKIRIN2, IL33R, DRAP1, TUFT1, TMPRSS11A, GSDMC, FAM76B, BMPR2, ITGA6, DKK4, NFKBIE, FGD6, PTPN2, SERPINE1, CCDC50, DAB2IP, GAL3ST4, MAP3K8, PIP5K1A, IRF2, SNIP1, UPP1, DUSP7, SERPINB9, PDPN, IDI1, CNEP1R1, RAB43, GSAP, JUNB, RNF175, EDN1, SMS, PI3, SETX, ABTB2, AVPI1, APBB2, EHD1, ETS2, HIVEP2, GPR87, SEMA3D, EPS8L1, SRD5A1, HMGCS1, MYC, PDLIM7, IGSF8, TRIB1, TPM3, TANGO6, ITGB7, KCTD9, GBP7, IL23A, STK17A, MALT1, BLOC1S3, CARD6, HAS3, HEG1, PDCD1, PTK2B, DIP2B, SPTSSB, RDH11, CHSY1, GALM, PGLYRP4, NCK1, DENND5A, GRIN3A, PARP3, TRIM16, CTNNBL1, IFNL4, AQP5, RABGGTA, PACC1, SPHK1, MARK2, NRP1, FUT3, CAPN14, ETV6, RHCG, SACK1B, ADAM19, SGK1, TIPARP, SMG1, FGFBP1, IVL, S100A8, SPPL2A, EDNRA, KCNQ4, CDH3, IL1B, GRHL3, ADGRF4, MED13, DNAJB11, C1orf54, CYLD, LPCAT4, LGALS8, NCEH1, KRT75, CCL4L2, CARD16, SCEL, SPRR3, STC2, MARCKSL1, AREG, NFKB2, CD2AP, JAK1, TMEM165, LGALSL, GNA15, CPNE5, TET2, S100A9, ADGRE2, LSR, PHLDA2, NKIRAS2, SOWAHB, PDIA3, SDS, PDE4B, TMBIM1, SH3KBP1, CTTNBP2NL, XPNPEP1, GJB5, KIAA0040, SLC30A4, ACTB, ADAMTS1, KLK6, PSMA6, LRRC8A, USP6NL, IL36A, TINAGL1, CLDN4, VCAM1, TINF2, EIF6, PCDH1, SOX9, RND1, SHC1, TMX1, STING1, CKAP2, B3GALNT1, LYPD3, WSB2, BEST1, FHDC1, MARCHF5, NIPAL4, IRF6, ETHE1, ARG2, KLF6, SMG7, MRGPRX3, CPEB2, NCCRP1, KRT7, SLC3A2, PELI1, ANGPTL4, ASAP1, KPNB1, BLNK, CRYBG2, ZBTB43, KLF4, RNF43, IL27, PANX1, ANXA3, FHL3, ALOX15B, ZNF296, KRT16, GADD45A, RGS20, TGFA, ZFP36, TCN1, TNIP1, CAV2, CCDC71L, CSTA, ASAH2B, CTSO, TMEM51, NAGK, EPB41L5, DPP4, TLK2, TACSTD2, RAET1G, UHMK1, SOX15, PIGG, KDM6A, PLEKHA2, POMP, ZNF710, COQ10B, CAPG, ANTXR2, PHLDA1, NEK7, CKAP4, FRS2, MICAL1, GPBP1, SH3TC1, DBF4B, ADPRM, GALNT5, S100A10, CHI3L1, PRELID1, HIF1A, ANXA1, KRT14, ARID5A, SDCBP2, ANO1, WASHC4, ACTG1, INTS12, CASP7, PSMB2, PGAM1, BHLHE40, DCBLD1, PSMA4, PAX8, DEFB1, IMPA1, ZDHHC5, DUOXA1, NUP210L, RESF1, PGAP1, CLIC4, RIPK1, IL1A, AMOTL1, LNPEP, DUSP6, FZD5, C1orf74
Column: TEMI_A_2484330_SM9108.xlsx-48hpi_up-Common_in_human_only

Genes (597): SLC6A14, TMTC1, SLC7A11, HLA-B, DHRS9, LY6E, FAS, SLC25A28, FANCA, PARP12, RBMS2, FMR1, TMEM140, OVOL1, ID1, RND3, APOL1, STAT1, TMEM171, UBE2L6, MGAT3, APOL2, TRANK1, NAT8, TNFAIP6, MOB3C, CYP3A5, TMEM229B, GMPR, SOCS2, IDO2, FOSL1, CDC25B, GSDMB, PTPRH, BLTP3A, TTC39B, IFITM2, SAMHD1, HBEGF, ATF3, LPAR6, CASP8, SRGN, IGFBP6, TNFSF10, METTL4, PHAF1, HAPLN3, BRIP1, ABCA6, METRNL, GRIN2B, TRIM31, ANKFY1, PPM1J, PDZK1IP1, AHCYL2, THEMIS2, PSMB8, DHX58, PLAUR, NFKBIZ, FNDC3A, ART3, STARD4, SPTBN5, RNF149, IFITM3, MT2A, HERC5, PDZD2, ZFYVE26, SMCHD1, SPOCD1, DCP1A, IFIT1, MMAA, C21orf91, ARAP2, WARS1, HRH1, IL15RA, MTHFD2, USP18, AP5B1, CD47, HFE, APOBEC3G, LYPD5, ITIH6, KRT23, TGM1, RIMS2, RNF114, NOS3, SAMD9, CMPK2, LAP3, KLK10, GLRX, DDIT3, CMYA5, PHLPP2, C1GALT1, CSF3, TMEM268, CEACAM1, TRIM21, IL18R1, CCL22, KRT39, TNFSF13, GPRC5A, IL17C, GNB4, IFI6, IL1RN, BLZF1, SLAMF7, LIF, PLSCR1, IRAK3, NFE2L3, ENDOD1, CFH, SERTAD1, CALHM5, TAPBP, CHAC1, HDX, ADCY4, CLEC2B, TLR3, PYGM, CEACAM5, GCNT3, SAMD9L, OASL, H2BC21, LATS2, CDC42EP2, TRAFD1, TLE4, PLAT, NUB1, MMP13, OAS1, FGD2, IRF7, CH25H, PSME1, IFNL2, GPBAR1, CCRL2, GIMAP2, MILR1, ICAM1, BCL2L14, STX17, STOML1, ARL14, MAB21L2, DTX3L, LGMN, TNFRSF10A, MCUB, TRIM38, HELB, OPTN, ANKIB1, IFIT3, TIA1, ELOVL7, CYP24A1, PLAAT4, FBXO6, TMEM106A, VNN1, ZBP1, MTMR11, IL36G, MAFF, UBA7, CHST4, CFLAR, IFI27, CCL5, STAT2, TDRD7, TYMP, NAPA, SAA2, LCN2, IFIH1, SOD2, IFI35, STRIP2, TRIM22, TENT4A, B3GNT3, HAS2, HLA-F, GBP5, USP15, HERC6, IFIT1B, NUPR1, ABAT, EXT1, NAMPT, TNIP3, RIGI, CASP4, ADM, CCN4, TCIM, ATP10B, ADAM28, KYNU, TNFSF14, CSF1, DENND2D, STARD5, GCM1, GPCPD1, RCAN1, SMTNL1, PLA2G4E, FOXN2, CXCL3, OTOP3, TXNIP, ELOVL3, CSRNP1, BATF2, ACSL5, TRIM14, HLA-E, BIRC3, ABCD1, IL2RG, NOD2, NLRC5, RET, LGALS9C, PPA1, LAG3, SHFL, CXCL10, RICTOR, COXFA4L3, MDK, SCARB2, CLEC7A, APOD, SLC16A1, SLC15A3, BCL2A1, SPRY4, SLC52A3, PLCL1, PDGFRL, APOL4, ALPL, GRIP2, IFI44, RAB27B, NABP1, THTPA, EREG, HLA-A, DUOXA2, MLKL, TAP2, SUSD3, MICB, MTMR12, SLFN5, IFI44L, C3AR1, SLC26A9, NFKBIA, TAPBPL, IFI16, AGRN, C1R, ETV7, SH3TC2, SECTM1, DUOX2, SHOC1, ATP10A, HEXD, DDX60, SP140, FYB1, PRDM1, FAM135A, CXCL2, ARL5B, C1orf116, GCH1, ADAMTSL3, CSAG3, ACE2, EPSTI1, APOL3, GBP1, DDIAS, RUBCN, PATL2, ALPK1, ERAP1, MYD88, PRKD2, TMEM92, IFIT2, CMTR1, HSD11B1, MROH2A, IKBKE, MOV10, PHACTR4, MX2, PGCKA1, PDCD1LG2, TRIM5, BTN3A2, IL18BP, PPM1K, TAP1, CX3CL1, RUFY4, SHISA5, COL8A1, TNFSF13B, DEGS1, WDFY1, PSAT1, CD69, CXCL11, BTC, CXCL13, H1-0, CTSC, CALR, RBM11, PMAIP1, IL4I1, MYEOV, TIE1, SAT1, S1PR2, TRIM69, ECM1, GPR180, ADAM8, PML, DDX60L, ZCCHC2, PADI1, ITPRIP, TOR1B, LGALS3BP, C4orf33, CXCL8, TIMP1, IDO1, WDR64, ADPRS, PLEKHH1, TNFAIP2, GPT2, SP1, APOBEC3A, IFIT5, SLC24A1, N4BP1, CLTRN, MASTL, HS3ST1, NT5E, VSIG10L, BTN2A1, HDAC9, CD40, PARP8, NEXN, GABRP, CASP10, DAPP1, IRF9, BST2, ADAR, ZNFX1, LYSMD2, GBP2, RBCK1, RASGEF1B, GTPBP1, IL22RA1, KRT24, DNAJC13, OAS2, CNP, PHF11, HK2, FEZ2, STX11, RSAD2, S100P, ZC3H12A, CD38, EHD4, IL7, SLC28A3, SAA1, RCN1, HSH2D, EXOC3L1, ISG20, ITM2B, KLHDC7B, THSD1, PSMB10, SIDT1, CD74, B3GNT6, C6orf62, HLA-C, CFB, IL15, RHBDF2, MCL1, SLC13A5, SP100, ZC3HAV1, NOX1, MMP28, BCL2L15, C3orf52, KRT78, SPATS2L, BTN3A3, IL33, PLAGL1, FFAR2, FRMD3, SLC26A4, PARP9, SIRPB2, ACKR4, HM13, PTN, RORB, PATL1, SLC25A30, H2BC12, PARP14, HTR2B, NDUFA9, C4A, PLEKHA4, SLC16A4, GTPBP2, SERPING1, SQOR, RASGRP3, CASP1, PARP10, KMO, ISG15, AKAP7, LDLR, BAK1, EXOC3L4, SERPINB7, OAS3, KLK13, XDH, MUC21, AIM2, SCLT1, ERAP2, TLR2, MUC13, GBP3, MUC15, CCL20, RNF39, KIAA1755, PLEK2, SNX6, GRN, PSME2, TGM2, TENT5A, ADRB2, C1S, IFNL3, RABGAP1L, PNPT1, PROCR, TRIB2, B2M, IFITM1, TRIB3, APOL6, JAK2, TRIM25, CCNL1, IRAK2, HELZ2, SSTR2, IRF1, NECTIN2, MST1R, SYNPO2, PIK3AP1, PSMB9, LIFR, TAGAP, LMO2, TNFAIP3, RNF213, EIF2AK2, CXCL5, BCL2L13, NHERF2, E2F5, CXCL16, HLA-G, IFNL1, PTGS2, RBFOX2, EBI3, LGALS9, GCA, ZNF618, CD274, NCOA7, HCAR3, XAF1, ACSL1, NOD1, RNF19B, STOM, CTSS, SOCS1, MXD1, ACP2, CCND3, LRP2, CXCL9, CGAS, RGS16, ANXA10, MX1, MOCOS, SACK1A, XRN1, PTAFR, RTP4, NADK, CLMP, LAMP3, NT5C3A, QKI, PCGF5, SP110, GPR84, GBP4, HESX1, STS, APOBEC3F, GPR143, GCNT4, SP140L, ZDHHC14, SLFN12, H2AC6, NECAP1, BCAP29, ACHE, IL7R, NCF1, FCGR2A, PLAAT2, LRRN2, CHMP5, BTN3A1, SELL, LHFPL4, CD55, NMI, FBXO40
Column: TEMI_A_2484330_SM9108.xlsx-48hpi_up-Common_in_all

Genes (764): LFNG, TIGD4, PRKACB, SPEF1, REC8, CLGN, DCDC1, MXI1, ACTR1B, AK9, LRP5, DRC12, CNTF, ANKZF1, GLB1L, AKNA, MSMB, TTLL10, FOXJ1, SERPINF1, PDK4, CAPS2, WLS, MCIDAS, CFAP58, OMG, DYNLRB2, TM7SF2, ZFP90, HADH, TRIQK, RNF130, CCDC80, DIXDC1, SATB1, ZNF474, KIT, DNAH11, DNAH9, NEXMIF, TMEM138, DAPL1, SPAG8, EFCAB12, FSD1L, RALGPS1, WFS1, ENPP4, FBP1, SYNE4, CREB3L2, PIGQ, EEPD1, PIGR, CHST12, SIRT4, TSPAN12, HMCN1, TRERF1, SLC52A1, NEK1, UBL3, MAPRE3, CIMIP5, AGAP1, DOCK8, CIMAP3, CCDC171, BCL9, NQO1, SLC27A1, RADX, BBS2, TENT5C, LGI1, ZNF573, DTX4, JADE1, HMGCS2, CIPC, ALAD, EEF1AKMT1, OSGEPL1, RAB15, ANKRD28, NEURL1B, NOX4, DYNLT5, MSI2, PMS1, TBC1D31, BICC1, ZBTB4, CCDC60, CFAP96, RIBC2, TPPP3, ARRB1, MOK, PLCH1, TP53INP1, B3GALT5, PDE5A, OXTR, MORN1, FILIP1, DRC4, KIF3A, FGFR2, FREM2, SLC66A3, MRAP2, ADHFE1, SYBU, PTCHD4, ZNHIT2, ULK1, USP13, ZBBX, CCDC187, OBSL1, P4HTM, CFAP141, TRIM68, CIMIP1, CCDC146, TMCO5A, RAB37, E2F7, RBM24, KDM1B, ABHD10, RNF5, ULK4, FNBP1L, SPATA7, HOMER2, ALMS1, RASSF4, CFAP44, GON7, TGFBR3, SERPINB11, DYDC2, FAM174B, ZNF440, MATCAP2, PAPSS2, CLHC1, CFAP53, CLU, FAM13C, OCEL1, THNSL1, CFAP107, CFAP161, UBE3D, TRIM45, FRAS1, SARAF, KCNE3, ATP2C2, ODAD3, MARCHF10, FUZ, PTPRN2, FHAD1, CFAP45, ABHD14A, FIBIN, C20orf96, ATG9B, ARL13B, MANBA, STK36, SELENOP, TTC29, SMCO4, C21orf58, DDHD1, CEP19, BRF1, CEP126, HILPDA, ZNF540, PCDHB5, PPIL6, CROCC2, SELENBP1, TCTN2, INKA2, ACSBG1, MKS1, DRC7, HIBCH, PWWP2B, KLHL32, GLYATL2, PPP1R16B, PEX11G, HEATR5B, BMF, LDHD, PCDHA13, DHX57, FMO4, GLT8D1, APH1B, ALDH5A1, TLR5, TMEM232, CFAP90, ANKRD42, SLC16A11, CYP2B6, IRAK1BP1, TCEA3, MCCC1, TMEM68, CUTA, DRC10, SLC60A1, SELPLG, ANKRD65, SLC35E2B, FMO2, WDR49, KANSL1L, RUFY1, SLC5A5, PRR7, SHANK2, MXD4, XRRA1, ARL6, ZBED11, CHL1, ZFTRAF1, PAQR4, SLC37A4, EFHC1, TUB, DRC5, HYKK, ZNF445, EPB41L4B, NFATC4, GRAMD2A, FOCAD, IGF1R, CERS4, RGS9BP, HENMT1, YPEL2, NUDT4, HIBADH, SPACA9, NEK6, TMTC4, VCF2, DMXL2, CAPN8, CYB5D2, ABHD14B, HHAT, TBC1D19, ADGRV1, SLC12A2, LRRC56, DNAAF8, CDK19, KLHL23, IFTAP, ABCC9, PKIG, EPOR, SRD5A2, CFAP73, LRRC17, TCTA, NBPF9, FOXN3, CAPN13, POP5, C22orf15, MEIS2, TCTN1, SLC16A14, CES1, TEKT1, ESRRG, MBNL2, CDK20, ODAD4, CDHR4, TMEM63C, GRIK2, CFAP74, TSPAN15, RPS27L, HECW2, IFT74, CYP39A1, TSPAN19, CFAP69, CNTRL, D2HGDH, CIMAP1B, CRACR2A, SRGAP3, RFX3, CCDC8, ZNF233, ASTN2, ARMC9, LRRC27, TMEM25, AFMID, CCDC17, RAB26, SLC46A1, TTLL7, EFCAB11, PRKX, PIK3IP1, UBXN10, GALC, SDK2, SH3RF3, SYNE1, ATP6V0E2, CEP162, LHPP, CFAP263, TUBA4B, AKR7A2, HACD4, EPCAM, GASK1B, CLDN10, CHD3, BNIP3, DZIP1, CFAP95, LRRC10B, NEIL1, PSCA, PSIP1, NFATC2, LRRC45, ENKUR, SAXO4, RAB6B, DNAH7, NRXN3, PATZ1, ZNF225, PPP1R9A, FLACC1, FYB2, NFIA, GSTA1, TEKT3, RAMP1, CDS1, GPD1L, B9D2, DNAJB13, PIH1D2, ACCS, ELMOD2, CACHD1, MYCL, ANKMY1, ZNF396, SLC15A2, SCGB2A1, TSGA10, CARF, HS3ST6, ZNF287, METTL27, CCDC89, CXXC5, ABHD12B, GIPR, CEP83, ING4, DNAAF6, DHFR2, LPAR3, ENPP5, ATM, DRC8, CDON, CEP250, B4GAT1, DEGS2, SELP, CCDC33, MDH1B, ERICH2, TMEM212, FDXR, FAM161A, KIAA1671, MLXIP, STX2, PPM1H, GAS7, LRGUK, KCNRG, PKN1, MSLN, POLR3K, REEP1, ZNF10, IK, LZTFL1, UBXN11, WDR31, MORN4, PEX11A, KATNIP, ACSS1, ICA1L, CFAP65, TMEM238L, ACBD7, CEP97, MFSD6L, CREB3L4, STK33, CELSR1, LMLN, L3MBTL1, FBXO27, CCDC121, SPATA17, RBBP8NL, BCAS3, GLIS3, CP, IQCE, SARM1, FER1L6, REEP2, LCA5, ST6GALNAC6, PNMA8A, FOXRED2, TIPE1, RGS7BP, KBTBD3, EIF2AK1, TULP3, LRRIQ1, SPATA18, NEIL2, LMNTD1, F8, IFT54, LRRC18, ANGPTL7, SPATA33, IQUB, SH3BGRL2, CDHR3, DNAI1, BMPR1B, IQSEC1, AGBL2, PLLP, LRRC20, CYB5R5, NPHP4, IL5RA, CYB561A3, ABCC6, MNS1, CCDC28A, C3orf18, VSTM2L, SPICE1, GLRB, ASRGL1, QTGAL, TACR1, SLC27A2, HSD11B1L, PLXDC1, SUDS3, CNPY4, ABCA7, COQ8A, CFAP299, MUC5B, SLC6A20, RPRM, LXN, MYCT1, NME7, FAM168A, NEBL, ROPN1L, GAS2L2, RASA3, TTC21B, AQP7, KLHL6, HMGN5, AKAP9, TGM3, CYB5A, RORC, SFXN2, PIM2, FAM47E, HIPK1, STARD9, CYP2R1, PRRT3, PRR5L, XPNPEP3, CMBL, CSTPP1, MORN3, CRISP2, CCDC157, KLHL24, C2orf15, DERL3, TTC12, PIK3CD, ABCA5, RAB17, TMCO6, SLFN13, CWH43, SLC4A4, MAGEH1, EML1, LY75, FARP1, NEK5, NHS, FBXO15, SLC22A23, DNAAF3, CCDC181, TEKT4, IL27RA, IQCK, LRRC26, TMC4, VAV3, DZANK1, AMOT, TMT1A, ABO, ALKBH7, TP53BP1, CRACR2B, TFF3, XG, PPP1R42, TMEM218, LOXL4, STRA6, DMAC1, NGEF, EFCAB7, MSH6, AP4M1, SAXO6, CHDH, DCAKD, RBKS, KIF19, CCDC190, VPS13A, HLTF, TBC1D8B, CFAP52, TTC5, EGFL6, NME5, PLCB4, SH3D19, EID1, RAB36, CCDC39, FUT8, ARHGAP35, RNFT2, WDPCP, SLC32A1, EDA2R, MUC16, CYP2A13, IFT25, SLC5A3, GPX8, EPN3, IFT38, CBLB, MRE11, PLEKHM3, UFC1, PIAS2, SEC14L4, IQCC, EXPH5, TOGARAM2, NIPSNAP3B, DYNC2I1, PRKAA2, GRM7, PRXL2B, CRYM, AKAP6, VWA5A, KIF3B, C6orf118, LRRC46, AMDHD2, CCNB3, MOSPD3, DNALI1, FAHD2B, DYRK1B, CCNO, RTL8B, KLHL27, EPHX2, ANTXR1, STRBP, C11orf97, FABP6, CFAP77, REPS2, PPM1L, BPIFB1, HEATR5A, AK8, GFM2, ZBTB25, TMC5, AGR3, NAALADL2, C2CD3, PIDD1, NAA40, INSR, SLC40A1, HMGN3, DZIP1L, NUCB2, KCTD7, C1GALT1C1L, TNNT3, CYRIA, ZC2HC1C, LIMCH1, BEND5, CSPP1, KYAT1, OLFM4, SESN1, KLHDC2, TLL1, DNAI3, DNAAF11, FBLN5, PCYT1B, ZC2HC1A, CCNP, IP6K3, HPGD, FAM114A1, LNPK, EGLN1, ZBED8, ADPRHL1, NIPAL3, PDK1, GSTA2, PLA2G10, RCBTB1, STMND1, SCGB1A1, RIBC1, SPATA4, TNFRSF10C, AXIN2, KATNAL2, AHI1, TMEM17, CCDC69, TTC16, MPDZ, RAB20, MPHOSPH9, AMZ2, RDH10, ST8SIA1, IL20RA, MSH2, ATP6V1B1, CYP2F1, BPIFA1, ZNF214, ENOSF1, ANKFN1, NHLRC4, DNAL4, BAALC, FBXL13, TTLL9, PYCR3, DNAJC4, KLHDC9, PCDHGA3, ATF7IP2, CCP110, SPEF2, TEKT2, THADA, ZMYND12, MS4A8, KNDC1, TMEM254, PHF7, VWA7, TSPOAP1, NME3, OSCP1, RFX2, FAM216A, EFCAB10, ACVR2B, FAM50B, PCED1A, PDE6B, DSCAML1, GIT1, MYB, AGBL4, DENND11, RAB40C, KIFAP3, CAMK1D, NME9, LCA5L, BCAS1, ABCA13, GXYLT2, ALDH1L1, ARSD, GDF7, SPATA13, COG8, ENTPD8, TTLL1
Column: TEMI_A_2484330_SM9108.xlsx-48hpi_down-Common_in_human_only

Genes (191): RPS28, COX11, MCAM, CDH13, RPL35A, LGALS7, SPAG9, PFKP, IDS, MTMR2, ZNF354A, CD44, ATL3, YBEY, PRMT3, TAGLN2, CALD1, RACGAP1, ETNK2, SCNN1G, SLC7A8, ARHGEF1, LDLRAD3, MTMR10, OSBPL8, PITRM1, TUBB, TGFB1I1, TUBA4A, NEDD9, FAP, PSMG1, FLNA, RPS27A, SLC25A5, MAPK1, RPS16, COL4A5, RPL30, TOMM20, RPL12, FPGS, ALDH1A3, H4C3, ALDH2, FOS, AMIGO2, AHCY, PLCD1, TM4SF1, IRGQ, PKP1, PLP2, NSG1, GPX3, TGFB2, CSNK2A2, ANXA2R, ZNF185, DSC2, STK11IP, FOSB, S100A2, COX6B1, PEMT, AMTN, PALMD, SLC35E3, PHB2, FKBP9, GLTP, GAA, MYOF, TPT1, THOC5, RPL32, ARFIP2, FN1, EVPL, SLC25A12, ZNG1A, DDHD2, IARS1, TPI1, AK4, PLD2, CD109, SLC38A1, CIP2A, COL12A1, EGR1, HBS1L, LAMB3, LPCAT2, ATP1A1, PTGER4, BTF3, MYH9, KRT16, EIF3C, RPL18, DMKN, TPM1, EIF3K, SNX7, MLLT11, NRSN2, ST6GALNAC2, MSN, SULF2, PCDHGB5, RPL37, ANXA8L1, AFAP1L2, PYGB, ITGB4, MAMLD1, RPL27, ATOX1, RPL29, ASL, RFWD3, MYO1D, CPNE1, POLE3, NRAS, ACOX3, ACAA2, YBX1, ATP6V0A1, NDUFB7, SPTAN1, GOLIM4, RABEP2, GSDME, DKK3, PFKFB2, TIMP3, GJB6, DSP, RPS8, RBP1, P2RY2, LTA4H, ELOVL4, EZR, NUP188, RPS21, S100A6, RPL38, NDUFA1, RBM3, FLNB, NRM, CEP70, RPS12, RPS7, CES2, HYCC1, NDUFS5, GALNT6, QPCT, SLC6A15, LMF1, JUN, B3GNT5, EIF2S3, RPS25, ENO1, RACK1, FECH, ADAM9, UQCRC1, GNL1, HADHA, GAPDH, EGFR, DTD1, KLK5, CACNB3, AREG, CCN1, FBLIM1, MYO5A, TFRC, SLC25A3, RHOB, AP2B1, GATM, RPLP2, ADGRG6
Column: TEMI_A_2484330_SM9108.xlsx-48hpi_down-Unique_to_Avian

Genes (571): IFT56, IFT52, HHLA2, ANOS1, KIAA2012, ZNF652, WDR35, SORT1, WNT9A, DDIT4, ANPEP, EIF4B, ALDH3B1, CETN2, DYNLT4, POU2AF1, RRAGD, PLA2G12A, OSBPL1A, SNX29, ERICH5, PZP, CES4A, IFT46, RAB7B, FNDC11, PRPF8, ZMAT3, FRMPD2, ARB2A, SLC26A2, PECR, HYDIN, EIF4EBP2, PLCE1, CFAP144, DNAH3, FMO3, SRI, DRC3, SUSD4, DNAH10, ITM2C, CNGA4, TFCP2L1, PCM1, UBXN7, SAXO2, ANK3, FAM171B, FAM3B, GCAT, FAXC, SPAG6, TTC3, ENPP3, CABCOCO1, TUBA1A, ASB9, CDC14B, CCDC81, FAM107A, RGL2, GSTA3, DNAH12, RPS3A, CYP27A1, SMPDL3A, TMEM71, ISYNA1, RIPK4, ABCD3, SCGB3A1, MIPEP, NBAS, TTYH3, GNPAT, PACRG, SLC7A2, H2AZ2, ZNF584, SLC29A1, CAPSL, RPGR, ECI2, SIVA1, DYNC2I2, SALL2, EEF2K, DDAH1, ATP13A5, FIG4, PDK2, REXO5, MB, C1orf141, SLC4A8, UGT2A1, CEP131, VPS13C, PCNT, PRADC1, CFAP100, STEAP3, SSBP4, ACP6, BBS9, FAM229B, SLC9D1, MLF1, RCAN3, CHP2, CLMN, AGBL5, DRC1, SNTN, FMO5, BCKDHB, IFT80, BDKRB2, PCYOX1, COL28A1, ATP2A3, ALDH3A2, OAZ2, RP1, CPLANE1, PCCA, SULT1A1, GLB1L2, PTPRF, TMEM9, HAGHL, AHNAK2, TRIM3, NT5DC2, ADH1C, ODF2, PCMTD2, NAP1L1, PRPS1, GNS, APPL2, ACO1, DEPTOR, BAIAP3, ODAD2, ABCC4, MYLK, CCDC138, DCDC2B, CNTN1, NWD1, STMN1, B9D1, TMEM205, SCAMP5, ORAI2, PLEKHS1, CD36, RPGRIP1L, PRKAR2A, PAIP2B, SLC29A3, CCT6B, LMCD1, RABL2B, MAP1A, FBXO36, JPT2, DIO1, HACD3, PRKN, AGTPBP1, STOX1, CCDC74B, CAP2, KRT15, DNAI4, ELF5, CCDC74A, ZNF69, PMM1, EPHB6, PPP1R7, ALOX15, KATNAL1, SLC9A7, SLC23A1, ACVR1, SMARCA1, ADH6, TRIT1, CFAP276, MXRA5, ACSF2, HTRA1, ENO2, DDB1, BLTP3B, C14orf132, RSPH9, EFHB, RSPH10B, FOLR1, SHMT1, NSUN7, CLXN, AKAP14, FTL, DENND6B, DDB2, ARL3, POLI, SMYD3, CUL9, DRC2, VCAN, RAB4A, PROM1, RSPH10B2, GPAM, SNRNP25, LRWD1, TMCC2, MROH9, LRRC43, STOX2, GALNT11, DNAJA4, DYNC2LI1, RPL3, MMP10, DTHD1, ANKRD35, ERICH3, LRP2BP, ODAD1, ALDH7A1, CAT, CD164L2, DPY30, MTURN, CHST9, MBTPS1, CMTM4, PTK7, PRDX5, PDE1A, FBXW9, FTO, SAT2, HEY1, CLDN8, TMEM37, CYGB, UCP2, ARMC3, HSD17B8, WDR90, RUVBL1, SLC47A2, ARMC2, EPHX1, VARS2, TMEM168, PLTP, WDR19, CCDC191, IFT172, CEP78, PUSL1, CFAP57, TFPI, FGF1, ATP6V0A4, CLTCL1, TEX26, IGFBP5, ROPN1B, EIF2D, MGLL, ABCC5, SPAG17, CC2D2A, NBPF1, PPP1R36, KLC4, LRRC49, LRRC71, TRIM37, SPA17, CAPN9, DAW1, SETD7, LRRC23, IFT81, GET1, VIM, ABHD2, SSRP1, CTNNAL1, NPHP1, DUSP19, CCDC13, SEC14L3, CDCA7L, SANBR, TUBGCP2, SCD5, TMEM150C, ZNF664, AGL, POU2AF3, VWA3A, ECT2L, PAMR1, IFT27, PAPLN, ELAPOR1, CHCHD6, VAT1, DHX40, MAP6, TMEM107, CALML3, PROC, MAPK15, CYFIP2, AHNAK, MGMT, DYNC2H1, PCDHAC1, CFAP300, MORN2, FAXDC2, COL21A1, ACAT1, SPMIP6, CFAP46, BCAT2, TTC21A, GPX4, ZNF487, LRIG1, TSTD1, CERKL, CIB1, NEK11, ERCC2, H3-3A, ANKRD66, TBC1D16, CFAP70, F2R, DRC9, WDR38, TGFBI, WNT2B, CERK, ATPSCKMT, GAN, BNIP3L, FANK1, USP2, LRRC34, TP53AIP1, C1orf87, ALCAM, CAPS, DCLK1, LAMB2, RPL7, SLC46A3, BRD3OS, EFHC2, PPP1R3C, NEK10, CFAP36, MMS22L, AK7, SLC26A11, CFAP91, HECTD1, ACAD10, STOML3, ANKUB1, PSD3, PYGL, PIERCE1, SORL1, PNPLA4, HOATZ, CUL7, BPHL, RSPH14, RABL2A, ATR, ALDH9A1, VTCN1, WRAP53, C11orf16, MFAP2, ANKDD1B, SPATA6, S100A4, LDLRAD1, TSPAN8, ZMYND10, ENO4, METTL26, MAGED1, STXBP4, ROPN1L, ARHGEF6, AIF1L, SLCO4C1, NMT2, CBY1, CDC20B, CCNDBP1, DNAH5, DNPH1, KIF24, ACADSB, CFAP251, RPL13A, IFT57, C7orf57, ALDH1A1, AGO1, KLHL13, PLEKHB1, SMPD2, UNC119B, IFT140, SFXN3, TRIP13, SLC35E2B, MRTFB, PTGFR, KIF9, DNAI2, TMEM94, MAP3K19, RERG, C16orf89, PPP1R14C, MORN5, TRAPPC6A, TTLL5, UACA, FAM216B, GALNT18, TNFRSF19, GJA1, FBLN2, ERP27, WDR54, CCDC170, GPATCH11, CLN8, CEP68, RSPH1, APBB1, SMIM19, DNAAF1, SYNGR1, CDH11, IFT88, PPOX, CCDC40, CLSTN3, DNAI7, CFAP61, RGS22, DNAH6, ARHGDIB, TMEM67, TNFRSF10D, SVEP1, BBOF1, RNF128, DZIP3, CFAP47, TBC1D2B, CFAP221, PXMP4, RPS6KA1, VWA2, DNAH1, NCBP2L, TMEM231, PTHLH, ALDH3A1, CIMIP2B, PPP1R16A, RSPH4A, NNT, VWA3B, DPCD, GYG2, CIBAR2, NELFE, IGFBP2, DNAJC22, CHST6, MYO5C, MFSD6, SEMA3E, CXCL14, NYNRIN, BBS4, ANKRD54, REEP6, PCSK4, NME4, MGST3, TP73, CYBRD1, TBC1D8, SPAG16, TSNAXIP1, SMDT1, AZGP1, ABCA2, EEF2, HDAC5, CFAP20DC, IFT122, NPM2, DNAL1, MYH10, WDR93, KLHL36, SEMA5A, ARFGEF3, CFAP43, SCNN1B, RBBP9, OLFML2A, SMYD2, CCDC78, RUVBL2, FITM2, PROS1, DALRD3, EFCAB6, LRTOMT, IQCH, CDC14A, NADK2, TIMP4, CBX5, PHYH, CRYL1, SUMF1, PBXIP1, EIF3L, PRKRA, VPS13D, DNAH2, GAMT, MAP1B, IFT22, BCL7A, ENTPD3, ZNF599, ADGB, PINLYP, FAM81B
Column: TEMI_A_2484330_SM9108.xlsx-48hpi_down-Common_in_all

Paper: PMC11980200
